Paper: PMC11839991
Source: Rummagene, which extracts columns of genes from supplementary tables. Genes are given as human symbols even where the study used another organism, and not in the table's order.

Column: 41467_2025_Article_56944.nxml-Table_2-Gene
Genes (6): AOX1, BRCA2, CHEK2, ATM, DMD, SAMHD1

Column: 41467_2025_Article_56944.nxml-Table_3-Gene
Genes (7): ANO7, BIK, HOXB13, CHEK2, AR, SPDL1, TERT

Column: 41467_2025_56944_MOESM3_ESM.xlsx-Supplementary_Data_15-Unnamed_5
Genes (14): COL1A1, SPDL1, ANO7, OSBPL7, TERT, ABI3, SP2, MYT1, CHEK2, BIK, WNT9B, HOXB13, CDK5RAP3, AR
